Paper: PMC6085583
Source: Rummagene, which extracts columns of genes from supplementary tables. Genes are given as human symbols even where the study used another organism, and not in the table's order.

Column: mmc1.docx-1-2_5_hours_after_endotoxin_administration
Caption: Supplementary material
Genes (8): ADM, RUVBL2, APEX1, MMP9, NAMPT, HIF1A, GPI, CCNG2

Column: mmc1.docx-2-4_hours_after_endotoxin_administration
Caption: Supplementary material
Genes (8): SLC2A3, TP53, GPI, PFKFB3, MMP9, TPI1, BNIP3, RPLP0

Column: mmc1.docx-3-6_hours_after_endotoxin_administration
Caption: Supplementary material
Genes (12): MMP9, NAMPT, APEX1, BHLHE40, GPI, HIF1A, SLC2A3, PFKFB4, RBPJ, BNIP3L, BNIP3, ADM
